Paper: PMC10641254 (part 1 of 6)
Source: Rummagene, which extracts columns of genes from supplementary tables. Genes are given as human symbols even where the study used another organism, and not in the table's order.

Column: mmc6.xlsx-All_Gene_Markers_Tumors-Unnamed_1
Caption: score of sugar-related pathways across the different tumor samples. See also Figure S12 and **Table S5**  Table S5. Differentially expressed metabolic genes and pathways in malignant cells of melanoma samples, related to Figure 5
Genes (1741): AAK1 AAMDC AASDH ABAT ABCA1 ABCA2 ABCB5 ABHD13 ABHD14B ABHD17B ABHD18 ABHD3 ABHD6 ABL1 ABL2 ABTB2 ACAT1 ACO1 ACO2 ACOT13 ACOX3 ACP2 ACSL1 ACSL4 ACSS1 ADA ADAM10 ADAMTS1 ADAMTS13 ADAMTS16 ADAT1 ADCY9 ADGRB2 ADGRG1 ADGRV1 ADHFE1 ADRB2 AEBP1 AFAP1L1 AFF1 AFF4 AFG3L2 AGPAT2 AHR AIF1L AIFM1 AK1 AK3 AK9 AKAP12 AKAP17A AKAP19 AKAP6 AKAP8L AKIRIN1 ALAS1 ALDH1A1 ALDH7A1 ALG12 ALG9 ALK ALPK1 AMBRA1 AMD1 AMOTL1 AMY2B ANAPC10 ANAPC2 ANK2 ANKDD1A ANKRD17 ANKRD20A1 ANKRD37 ANKRD42 ANKRD44 ANKRD50 ANTXR1 ANTXR2 AOPEP AP1G1 AP2B1 AP3B1 APBB2 APBB3 APC APOBEC3C APOC1 APOC2 APOC4 APOE APOL3 ARAP2 ARAP3 ARB2A ARFIP1 ARFRP1 ARHGAP10 ARHGAP20 ARHGAP33 ARHGAP42 ARHGDIB ARHGEF10L ARHGEF35 ARHGEF37 ARHGEF5 ARID3A ARID5B ARL13B ARL15 ARL17A ARL17B ARLN ARMC1 ARMC9 ARPC5L ARRDC3 ARSB ARSK ASAP3 ASNS ASPA ASTN2 ATF3 ATG4C ATG4D ATOSA ATOSB ATP10B ATP10D ATP11A ATP1B1 ATP1B2 ATP5MC1 ATP6V0A1 ATP6V1A ATP7A ATP8A1 ATP8B3 ATPAF1 ATXN1L ATXN7L3 AUH AUTS2 AVPR1A B3GLCT BAALC BABAM2 BACH1 BAG3 BAK1 BBC3 BBS1 BBS12 BBS5 BCAN BCAR1 BCAS3 BCHE BCKDHA BCL2 BCL2A1 BCL2L1 BCL2L11 BCL3 BCL6 BCL9 BCO2 BDH1 BDH2 BEND5 BEX4 BHLHE40 BIRC7 BIVM BLMH BLOC1S5 BLTP1 BMAL1 BMP2K BNC2 BOC BOD1L1 BORCS6 BRD10 BRD2 BRD7 BST1 BTBD10 BTG2 BTG3 BTN2A1 BTN2A2 BTN3A1 BTN3A2 BTN3A3 BUD13 C11orf71 C14orf132 C16orf46 C16orf86 C19orf12 C19orf25 C1QTNF6 C1orf21 C2CD3 C5orf24 C6orf136 C8orf76 C9orf72 CA11 CA2 CAB39L CACFD1 CADPS2 CAPN5 CARD16 CARF CARNMT1 CASP1 CASP7 CASTOR1 CBR3 CBR4 CBX1 CBX4 CBX7 CCDC106 CCDC117 CCDC157 CCDC180 CCDC28A CCDC30 CCDC7 CCDC80 CCDC82 CCL28 CCNG1 CCNH CCSAP CD302 CD40 CD74 CD83 CDC37L1 CDC42EP4 CDC42SE1 CDC5L CDH1 CDH19 CDH3 CDIP1 CDK12 CDK19 CDK20 CDK5RAP2 CDKN1A CDKN2AIP CDKN2B CDYL CEBPB CEMIP2 CENATAC CENPC CEP85L CERS4 CERS6 CERT1 CFAP20 CFAP68 CFAP96 CGAS CHCHD10 CHIC2 CHKA CHML CHORDC1 CHRFAM7A CIAPIN1 CIART CIITA CILK1 CIMAP1C CISD1 CITED1 CKB CLASP1 CLCN3 CLIC2 CLK1 CLK4 CLOCK CLTB CLYBL CMTM3 CMTM4 CMTR2 CNNM4 CNOT6 CNOT8 CNRIP1 CNST CNTNAP3 CNTNAP3B COA3 COBLL1 COL22A1 COL4A5 COPS4 COQ10B COQ9 CORO2B COX18 CPEB1 CPEB2 CPEB4 CPPED1 CPT2 CRAT CREBRF CREG1 CRY2 CRYAB CRYBG3 CRYL1 CSNK1G3 CSRNP1 CTAGE4 CTAGE9 CTNNA1 CTSF CTSL CTSO CTTNBP2 CXXC5 CYB561A3 CYB5R5 CYBA CYLD CYP27A1 CYP2U1 CYP4V2 CYP7B1 CYRIA D2HGDH DAAM2 DAB2 DAB2IP DAPK1 DBN1 DCAF16 DCAKD DCHS1 DCLK1 DCLK2 DCT DCUN1D2 DCUN1D3 DCUN1D4 DDX3Y DDX43 DECR1 DEDD2 DENND2B DEPDC7 DEPP1 DEPTOR DERL3 DGCR8 DHFR DHFR2 DHRS11 DHRS12 DHRSX DHX15 DHX29 DIAPH2 DIPK1B DIPK2A DISP1 DLAT DLC1 DLEU7 DMD DMXL1 DNAI3 DNAJB1 DNAJB14 DNAJB2 DNAJB4 DNAJC12 DNAJC18 DNAJC25 DNAJC27 DONSON DPY19L2 DPY19L3 DPYSL3 DTNBP1 DUSP1 DUSP10 DUSP15 DUSP22 DUSP3 DYNC1I1 DYRK1B EBAG9 ECHDC2 ECI1 ECI2 ECM1 EDA2R EDNRB EED EFNA4 EFR3A EFR3B EGFL7 EGLN1 EGLN2 EGR1 EGR2 EID2 EIF1AY EIF3J EIF4E EIF4EBP3 ELF1 ELF2 ELOVL2 ELOVL6 EMC8 EMSY ENAH ENDOD1 EPB41L3 EPB41L4A EPB41L5 EPC2 EPHB1 EPHX2 EPM2A EPS8L1 ERAP2 ERBB2 ERBIN ERC2 ERCC6L2 ERF ESRRA ETF1 ETFDH ETNK2 ETS1 ETS2 ETV1 EVC EXD3 EXOC2 EXOC6B EYA1 EYA4 F2R F5 FADD FAF2 FAH FAM111A FAM114A2 FAM117A FAM135A FAM13A FAM13B FAM162A FAM184A FAM187A FAM193B FAM227B FAM43A FAM53C FAM91A1 FAR1 FAR2 FARP2 FAS FASTKD1 FAT1 FAXDC2 FBXL20 FBXL5 FBXL7 FBXL8 FBXO3 FBXO30 FBXO32 FBXO38 FBXO41 FBXO44 FBXO8 FBXW11 FBXW7 FCGRT FDX1 FDXR FEM1C FERMT3 FGGY FH FHDC1 FHIT FIGN FIP1L1 FKBP5 FKBPL FLACC1 FLRT1 FMN1 FMNL2 FNIP2 FOS FOSB FOXN2 FOXO3 FOXP1 FOXRED1 FRAT2 FREM1 FRMD6 FRYL FSD1L FSTL1 G3BP2 G6PC3 GAB1 GABARAPL1 GABPA GABPB2 GADD45B GALK2 GALNT3 GARNL3 GAS2 GAS2L3 GAS6 GATD1 GBP1 GBP3 GCNT2 GDF15 GGA2 GHDC GIMAP2 GIPR GJA3 GJB2 GK GLA GLIPR2 GMDS GMNN GMPPB GMPR GNAI1 GNAO1 GNG7 GNPDA2 GOPC GOT1 GPCPD1 GPR137B GPR143 GPR157 GPR158 GPR180 GPR3 GPR37 GPRC5B GPRIN3 GPSM1 GRAMD2B GRIK3 GRK3 GRPEL1 GRSF1 GRTP1 GSTA4 GUF1 GYG1 GYG2 GYPC GYS1 H1-2 H2AX H2BC15 H4C5 H4C8 HADH HBEGF HDAC3 HDAC5 HDGFL3 HECA HELQ HERC3 HERC5 HES1 HEXIM1 HFE HIBCH HIC2 HIVEP2 HK1 HLA-B HLA-DMA HLA-DMB HLA-DOB HLA-DPA1 HLA-DPB1 HLA-DQB1 HLA-DQB2 HLA-DRA HLA-DRB1 HLA-DRB5 HLA-E HLA-F HLA-G HMCN1 HMG20A HMGCR HMGCS1 HNRNPA0 HNRNPD HOXA5 HOXB13 HOXB2 HOXD1 HOXD4 HPF1 HPGD HPN HS3ST1 HS6ST1 HSD17B12 HSD17B4 HSD17B7 HSD17B8 HSDL2 HSF2 HSF4 HSPA12A HSPA1A HSPA1B HSPA2 HSPA4 HSPA4L HSPB8 HSPH1 HTR2B HTT HYCC2 HYDIN ID2 IER2 IER5 IFITM10 IFT20 IFT46 IFT70A IGIP IGSF11 IGSF3 IL11RA IL13RA1 IL18 IL18BP IL6ST ILKAP IMPACT ING1 INPP1 INTS12 INTS5 INTS6L IP6K1 IPPK IQCC IQCK IQGAP2 IRF1 IRF2 IRF2BP2 IRF4 IRGQ IRS2 ISCA1 ISOC2 IST1 ITGAV ITM2C ITPR1 JADE1 JAG1 JARID2 JAZF1 JMY JUN JUNB JUND KATNAL2 KATNIP KBTBD3 KBTBD7 KCNJ10 KCNJ13 KCTD1 KCTD21 KCTD6 KDM1B KDM2A KDM3A KDM5D KGD4 KHDRBS3 KIAA0040 KIAA0232 KIAA0513 KIF13A KIF18A KIF1B KIF26B KIRREL3 KIT KLF10 KLF11 KLF3 KLF4 KLF9 KLHDC8B KLHL11 KLHL15 KLHL24 KLHL41 KLHL8 KLHL9 KREMEN1 L3MBTL4 LACC1 LACTB LAP3 LAPTM4B LATS2 LBH LCA5 LCA5L LDHC LDLR LDLRAP1 LEAP2 LENG8 LGI4 LHFPL2 LIG4 LIMCH1 LIPT1 LMBRD1 LNPK LNX2 LONRF1 LONRF3 LPAR6 LPGAT1 LPIN1 LPIN3 LRCH1 LRP12 LRP2 LRP2BP LRRC37A LRRC37A2 LRRC8A LRRTM2 LRTOMT LSAMP LURAP1 LURAP1L LUZP1 LXN LY6G5B LY96 LYRM7 LYRM9 LYSMD3 LYST LZTS1 MACIR MACO1 MACROD1 MACROH2A1 MAEA MAFB MAFF MAG MAGED4 MAGED4B MAGEH1 MAK MAML1 MAML2 MAML3 MAN2B2 MAOB MAP1LC3A MAP1LC3B2 MAP2 MAP3K5 MAP7D1 MAP9 MAPK6 MAPK9 MAPRE2 MAPRE3 MAPT MARCKSL1 MATCAP1 MBNL2 MBP MCC MCF2L MCL1 MCTP2 MED17 MED18 MED25 MEF2C MEGF10 MEGF9 MEIS3 MET MFAP3 MFAP3L MFN2 MFSD2A MFSD6 MFSD8 MGAT4A MGAT4B MGAT5 MGMT MGP MIB2 MICA MICAL1 MICOS10-NBL1 MID1 MIDN MIER3 MIGA2 MIMS2 MINDY2 MITF MLANA MLF1 MLKL MLLT6 MMAA MMACHC MMP2 MNMIP1 MNS1 MOB1B MOB3B MOCS1 MON1B MORC3 MPC1 MPC2 MPPED2 MPV17L2 MPZL1 MRAP2 MRAS MREG MRFAP1 MRFAP1L1 MRPL1 MRPL15 MRPL16 MRPL41 MRPS9 MRRF MRS2 MS4A1 MS4A14 MS4A4A MS4A4E MS4A6A MS4A7 MSC MSMO1 MSRB2 MT-CO1 MT-ND5 MT-ND6 MT1F MTA2 MTAP MTFP1 MTHFD2L MTHFR MTMR6 MTRF1L MTSS1 MTX3 MUC20 MUL1 MUS81 MVB12B MX2 MXD1 MXD4 MXRA7 MYADM MYCBP MYLIP MYO10 MYO5A MYO5B MYO6 N4BP2 N4BP2L1 NAA40 NAALADL2 NACC2 NAGLU NAIP NAMPT NANS NAPB NAPRT NAT14 NAV1 NAV2 NAXD NBL1 NBR1 NCDN NCEH1 NCOA3 NCR3LG1 NDFIP1 NDRG2 NDRG3 NDST1 NDUFA2 NDUFA8 NDUFAF6 NDUFB6 NDUFS1 NDUFS3 NDUFS4 NECAB1 NEDD9 NEK1 NEK6 NELL1 NEMP2 NENF NES NFATC1 NFATC3 NFE2L1 NFIA NFKBIE NFKBIZ NFYA NFYC NICN1 NINJ1 NINL NIPAL2 NIPSNAP3A NKAIN3 NKAIN4 NLGN4Y NLK NLN NLRC5 NLRX1 NME5 NMNAT1 NMRK1 NNT NOL3 NPAT NPIPA3 NPIPA5 NPIPB15 NPTXR NR1D1 NR3C1 NR3C2 NR4A2 NR4A3 NR6A1 NRBP2 NRCAM NRG3 NRIP1 NRIP3 NRN1 NRXN2 NSD1 NSF NSG1 NTN4 NTPCR NUDT22 NUDT6 NUDT7 NUDT9 NUFIP2 NUP153 NXT2 OCEL1 OGFR OLFM1 OOEP OPN3 OR2A1 OR2A7 ORMDL3 OSBPL11 OSBPL9 OSGIN1 OSMR OSR2 OSTF1 OTUD4 OTUD6B OXCT1 OXR1 P2RX6 PACRGL PAF1 PAFAH2 PAG1 PAICS PAK1 PALM2AKAP2 PAM PANK4 PANX1 PAPSS2 PAQR8 PARP8 PARVA PAX3 PAX6 PBX1 PC PCCA PCDH7 PCDHA6 PCDHB10 PCDHB11 PCDHB12 PCDHB13 PCDHB14 PCDHB16 PCDHB2 PCDHB4 PCDHB6 PCDHB7 PCDHB8 PCDHGA1 PCDHGA12 PCDHGA3 PCDHGA7 PCDHGB1 PCDHGB2 PCDHGC3 PCF11 PCGF3 PCGF5 PCMTD1 PCSK1N PDCL PDE10A PDE3B PDE4D PDE5A PDE6D PDE7A PDF PDGFC PDGFD PDK2 PDK3 PDLIM3 PDLIM4 PDLIM5 PDPR PDZD8 PDZRN3 PEAK1 PELO PER1 PER2 PER3 PFDN1 PFKFB2 PGAP2 PGAP4 PGBD1 PGCKA1 PGM2 PGM2L1 PGRMC2 PHACTR1 PHACTR2 PHETA2 PHF13 PHF21A PHF7 PHIP PHLDB1 PHLDB3 PHOSPHO2 PI15 PIGA PIGB PIGS PIGW PIK3C2A PIK3C2B PIK3R1 PIK3R3 PIM2 PINX1 PITX2 PKD2 PKIB PKNOX2 PLA2G12A PLA2G4A PLCD3 PLEKHF2 PLEKHM1 PLEKHO1 PLEKHO2 PLGLB1 PLK2 PLK3 PLOD2 PLPP1 PLPP2 PLPP7 PLSCR4 PMEL PMEPA1 PMPCA PNMA8A PNPLA7 PNRC1 POLK POLR2B POLR3G POMT1 POSTN POTEE POU3F3 PPA2 PPARA PPARGC1A PPARGC1B PPAT PPIC PPIF PPM1D PPM1K PPM1N PPP1R15A PPP1R15B PPP1R9B PPP2CA PPP2R2B PPP6C PRADC1 PRCP PRDM2 PRDM5 PRELID2 PREPL PRICKLE2 PRKN PRKX PRMT7 PRMT9 PROS1 PROX1 PRP4K PSD3 PSKH1 PSMB10 PSMB8 PSMB9 PSMD3 PTCD2 PTCH1 PTCHD4 PTDSS1 PTGES2 PTGIS PTGR1 PTP4A3 PTPN13 PTPRJ PTPRM PTPRZ1 PURA PXMP4 QDPR QPRT QTMAN RAB11FIP4 RAB11FIP5 RAB14 RAB27A RAB28 RAB30 RAB32 RAB34 RAB38 RAB4A RAD23B RADX RAI14 RALB RALGAPA2 RALGPS1 RANBP17 RANBP9 RAP2B RAPGEF6 RAPGEFL1 RARA RASA3 RASSF2 RASSF4 RBBP6 RBM12B RBM14-RBM4 RBM4 RBM7 RBMS1 RBPMS RCBTB2 RCHY1 RDH13 RDH14 RDX REEP5 REL RELL1 RELL2 REST REV3L RFTN2 RFX1 RGL1 RGL3 RGPD1 RGPD2 RGPD6 RGPD8 RGS12 RGS2 RGS20 RHOT1 RHPN2 RIC1 RIDA RIPK1 RIPOR2 RMND5B RNASEH2C RNASEL RNF103 RNF139 RNF14 RNF146 RNF150 RNF180 RNF214 RNF38 RNF4 RNF44 ROBO1 RPS4Y1 RPS6KA2 RPS6KA3 RRAGD RRM2B RSRP1 RTL8B RTN2 RTN4IP1 RUFY3 RWDD4 RYBP SAMHD1 SAR1B SAXO4 SBF2 SC5D SCAF8 SCAI SCAMP1 SCARB2 SCD5 SCLT1 SCML1 SCN1B SCN7A SCN9A SCRN2 SDC2 SDHA SDHD SDIM1 SEC24A SEC24B SEC24D SEC31B SECISBP2L SELENBP1 SEMA3C SEMA4A SEPHS2 SERGEF SERINC5 SERPINB1 SERTAD1 SERTAD3 SESN1 SESN2 SESN3 SETD7 SETX SFXN4 SGCD SGK1 SGMS2 SGTB SH2B1 SH3BGRL2 SH3BP4 SH3GLB2 SH3RF1 SH3YL1 SHC2 SHC4 SHLD3 SHPRH SIAE SIAH1 SIDT2 SIK1 SIL1 SIMC1 SIPA1 SIRAL1 SIRT5 SKIL SLAIN2 SLBP SLC10A7 SLC12A2 SLC12A7 SLC16A10 SLC18A2 SLC18B1 SLC19A2 SLC22A5 SLC25A12 SLC25A20 SLC25A25 SLC25A27 SLC25A30 SLC25A33 SLC25A4 SLC25A43 SLC25A46 SLC30A4 SLC30A5 SLC30A9 SLC35A4 SLC35E2B SLC37A1 SLC39A7 SLC39A8 SLC41A1 SLC41A3 SLC43A1 SLC45A4 SLC46A1 SLC4A4 SLC66A2 SLC67A1 SLC7A5 SLC7A6 SLC9A8 SLFN12 SLMAP SMARCA2 SMARCA5 SMIM14 SMPD1 SNAI2 SNCA SNIP1 SNN SNRNP48 SNRNP70 SNX10 SNX18 SNX19 SNX2 SNX24 SOCS3 SOCS6 SORCS1 SOX13 SOX2 SOX4 SOX6 SPACA9 SPATA2 SPATA33 SPATA6 SPECC1 SPIN1 SPIN2B SPIRE1 SPP1 SPSB1 SPTBN1 SRA1 SRC SREBF1 SRF SRGN SRP19 SRXN1 SSH2 ST3GAL1 STARD13 STARD4 STARD5 STAT3 STIM2 STING1 STK3 STK32A STK38 STOM STON1 STRADB STRIP2 STX17 STX18 STX7 STXBP1 SUCLA2 SURF1 SVIL SWAP70 SYCP2L SYK SYNE1 SYNGR1 SYNRG TADA2B TAF7 TAMALIN TANC1 TANC2 TAOK1 TAP1 TBC1D10A TBC1D14 TBC1D19 TBC1D2 TBC1D22B TBC1D3F TBC1D7 TBC1D9B TBCEL TBCK TBX2 TCEAL3 TCF7 TCN2 TDP2 TDRD7 TEAD1 TEAD3 TEF TENT5C TERF2IP TET2 TET3 TEX9 TF TFDP2 TFPI TGDS TGFBR3 THAP12 THBS4 THEM6 THNSL2 THRA TIFA TIGD6 TIMM17A TIPARP TLCD5 TLE4 TLR4 TM6SF1 TMCO4 TMED7 TMEM106A TMEM123 TMEM127 TMEM128 TMEM129 TMEM141 TMEM143 TMEM165 TMEM17 TMEM175 TMEM184C TMEM192 TMEM245 TMEM268 TMEM38B TMEM50B TMEM51 TMEM70 TMEM80 TMEM86A TMOD1 TNFAIP1 TNFRSF21 TNFSF13B TNFSF9 TNIP1 TOB2 TP53BP2 TP53I13 TP53INP1 TP53INP2 TPBG TPMT TPPP3 TRAF4 TRAM1L1 TRAPPC13 TRAPPC4 TRAPPC6A TRIB1 TRIB2 TRIM2 TRIM32 TRIM38 TRIM52 TRIM63 TRIM66 TRIM69 TRMT9B TRPA1 TRPM1 TRPS1 TSC22D1 TSC22D2 TSGA10 TSPAN17 TSPYL2 TSPYL4 TSSK3 TSTD2 TTC12 TTC14 TTC23L TTC28 TTC39A TTPA TUBB2A TUBB4A TUBB4B TUT4 TWSG1 TXNDC5 TYR TYRP1 TYW2 UBAC1 UBE2D2 UBE2E2 UBE2F UBE2K UBE2W UBL3 UBLCP1 UBOX5 UCN UGCG UGT8 UNC119 UQCRFS1 USF1 USP19 USP2 USP20 USP25 USP38 USP40 USP46 USP49 USP51 USP9Y UTP3 UTY VAMP5 VANGL2 VOPP1 VPS13B VPS13D VWA8 WASF3 WDFY1 WDFY2 WDFY3 WDR1 WDR26 WDR55 WFS1 WHRN WIPF2 WNT4 WWP1 XKR6 XKR9 XPR1 XRRA1 XYLT1 YBX3 YOD1 YTHDC2 YTHDF1 YTHDF3 ZBED5 ZBTB10 ZBTB2 ZBTB20 ZBTB43 ZBTB49 ZC4H2 ZCCHC10 ZCCHC14 ZDBF2 ZDHHC24 ZDHHC5 ZDHHC7 ZER1 ZFAND5 ZFP36 ZFP36L2 ZFP91 ZFY ZFYVE16 ZFYVE28 ZHX1 ZHX2 ZIC1 ZMAT2 ZMAT3 ZNF136 ZNF184 ZNF189 ZNF20 ZNF200 ZNF224 ZNF234 ZNF250 ZNF304 ZNF311 ZNF320 ZNF322 ZNF345 ZNF346 ZNF347 ZNF397 ZNF419 ZNF426 ZNF433 ZNF436 ZNF439 ZNF440 ZNF444 ZNF473 ZNF480 ZNF484 ZNF487 ZNF493 ZNF528 ZNF536 ZNF552 ZNF577 ZNF586 ZNF587 ZNF608 ZNF629 ZNF66 ZNF672 ZNF691 ZNF697 ZNF738 ZNF749 ZNF772 ZNF775 ZNF776 ZNF780B ZNF808 ZNF821 ZNF844 ZSCAN12 ZSCAN16 ZSWIM4 ZSWIM6

Column: mmc6.xlsx-All_Gene_Markers_Tumors-Unnamed_14
Genes (1539): A2M AADAT ABAT ABCA3 ABCB6 ABCB9 ABCC3 ABCE1 ABCF2 ABHD15 ABHD2 ABI3BP ABL2 ABTB3 ACACA ACADVL ACAT1 ACBD3 ACOT1 ACOT2 ACTL10 ACTMAP ACTN2 ACTR1B ACTR2 ADA2 ADAM17 ADAMTS1 ADAMTS16 ADAMTS7 ADGRA3 ADGRG6 ADGRL2 ADIPOR2 ADM ADORA2B ADPGK AFAP1L2 AFG2B AFTPH AGPAT4 AHCTF1 AHI1 AIMP2 AKAP13 AKIRIN1 AKNAD1 AKR1A1 ALCAM ALDH1A3 ALDH1B1 ALKBH2 ALKBH8 ALMS1 ALPL AMDHD1 AMMECR1L AMOTL1 AMPD2 ANAPC7 ANGPTL1 ANGPTL6 ANKRD11 ANKRD37 ANKRD65 ANLN ANXA1 AOPEP AP3D1 AP5S1 APBA2 APCDD1L APLNR AQR ARC AREG ARHGAP15 ARHGAP25 ARHGAP42 ARHGAP44 ARHGAP5 ARHGEF16 ARID3B ARID4B ARIH1 ARL13B ARL5A ARPIN-AP3S2 ARSI ARSJ ASB7 ASPHD1 ASS1 ASXL1 ASXL2 ATAD2 ATAD3A ATAD3C ATF3 ATM ATP1B2 ATP2B1 ATP5MC1 ATXN2 ATXN7 ATXN7L2 AVEN AVPI1 B3GALT1 B3GNT7 B4GALNT1 B4GALNT3 B9D2 BAG2 BAG3 BAMBI BASP1 BATF3 BAZ2A BBIP1 BBS5 BCAT1 BCCIP BCL6 BCL6B BCO2 BCS1L BEGAIN BEND3 BHLHE40 BHMT2 BID BIN3 BIRC3 BLCAP BLZF1 BMPER BMS1 BNIP2 BNIP3 BOLA3 BPI BRAP BRD1 BRI3BP BRIX1 BRMS1L BTBD18 BTC BTG1 BTG3 C12orf75 C14orf119 C15orf61 C1QBP C3orf38 C5orf24 C6orf118 C6orf132 C7orf57 C8orf48 C8orf76 C9orf152 C9orf50 CA7 CA9 CAAP1 CAD CALB1 CALHM2 CALML4 CAMK2D CAMKK1 CAMTA2 CAPN12 CAPN7 CARHSP1 CASP7 CASP9 CAVIN1 CBS CCAR1 CCDC157 CCDC163 CCDC17 CCDC33 CCDC34 CCDC59 CCDC88A CCDC88B CCL25 CCN1 CCN2 CCNT1 CCNYL1 CCPG1 CCR10 CD276 CD58 CD82 CDC123 CDC20 CDC26 CDC42EP1 CDC42EP4 CDC6 CDH11 CDH15 CDH2 CDK10 CDK16 CDK18 CDK2 CDK20 CDK2AP2 CDK9 CDKN1B CDKN3 CDV3 CEBPB CEBPZ CEP68 CEP83 CERCAM CFAP77 CFAP90 CFB CFL2 CGAS CHAC1 CHCHD5 CHD1 CHD2 CHEK1 CHFR CHGA CHI3L2 CHORDC1 CHPF CHPF2 CHRM3 CHRNE CHST10 CHTF18 CHTOP CIB1 CIMAP1D CIZ1 CKAP4 CLCF1 CLDN1 CLDN11 CLEC18A CLEC18B CLEC18C CLEC2B CLINT1 CLIP4 CLN6 CLPX CLU CMBL CMC2 CMTR2 CNIH1 CNN3 CNTLN COA4 COA8 COL12A1 COL15A1 COL19A1 COL4A1 COL4A2 COL5A3 COL6A1 COLEC11 COMMD1 COP1 COPRS COPS2 COPS3 COPS9 COQ10B COQ4 COQ7 CORO1C COTL1 COX10 COX14 COXFA4L2 CPEB2 CPNE7 CPSF3 CPSF4 CPVL CRACR2A CRACR2B CREB3L2 CREB5 CREBZF CRIP1 CRLS1 CRTC3 CRY1 CRYAB CSAG1 CSK CSPG4 CSRNP1 CSRNP2 CST6 CT45A1 CT45A2 CT45A3 CT45A5 CT45A6 CTCFL CTDNEP1 CTF1 CTSC CTU2 CUL1 CUL5 CWC25 CXCL16 CYB5R2 CYCS CYP1B1 CYP26A1 CYRIB CYTH3 CYTL1 DAGLA DAGLB DBNDD1 DBNDD2 DCBLD2 DCPS DCUN1D5 DDIT3 DDX21 DDX47 DDX56 DEFB124 DENND4A DENND5A DENR DEPDC1 DERL1 DFFA DGAT1 DHRS2 DHX35 DHX9 DIMT1 DIPK2A DIRAS1 DLAT DNAAF10 DNAH2 DNAJA4 DNAJB4 DNAJC12 DNAJC2 DNAJC21 DNAJC22 DNAJC7 DNAL1 DNALI1 DNM1L DNMBP DNTTIP2 DOK1 DOK7 DOT1L DPH6 DPM1 DPM3 DPYSL3 DTYMK DUS3L DUSP1 DUSP11 DUSP2 DUSP5 DVL2 DYRK3 DZANK1 DZIP1 E2F1 E2F4 E2F6 EAPP EBPL ECHDC2 EDC4 EDEM2 EEF2KMT EFEMP2 EFHC1 EFNA5 EFR3A EFS EGFLAM EGLN1 EGR3 EHD2 EID3 EIF2AK2 EIF2AK3 EIF3B EIF3J EIPR1 ELP5 EMB EMC6 EMG1 EMILIN1 ENG ENO3 ENTPD1 ENTPD2 ENTPD6 ENTPD7 ENTR1 ENTREP2 ENTREP3 EPC1 EPCAM EPHB3 ERO1A ERRFI1 ESF1 ETF1 EVA1B EXO5 EXOG EXT1 EYA4 EZH2 F2RL3 FABP5 FADS2 FAM110B FAM131B FAM13A FAM177A1 FAM187A FAM216A FAM229A FAM234B FAM50B FAM91A1 FANCI FASN FASTKD5 FAT1 FAT4 FBLN1 FBLN2 FBN1 FBN3 FBXL12 FBXL13 FBXO11 FBXO22 FBXO36 FCGBP FDX1 FEM1C FGFR1 FICD FKBP10 FKBP4 FKBP5 FLII FLNC FMC1-LUC7L2 FMNL3 FNDC3B FNDC4 FNTA FOSB FOSL1 FOSL2 FOXC1 FOXD3 FOXM1 FOXN2 FRAT2 FRMD5 FRMD8 FSTL3 FUOM FUT4 FXN FXR2 FZD5 FZD9 GABRA3 GALNT4 GALNT5 GAPVD1 GART GBA2 GBF1 GBGT1 GCFC2 GCHFR GCLM GCNA GEM GEMIN2 GEMIN6 GFPT1 GGCT GIT1 GJC1 GLIPR1 GLRX2 GLUD1 GNB4 GNPNAT1 GOLGA1 GOLGA6L9 GOLGA8A GOLM2 GOLT1B GOSR2 GOT1 GOT2 GP1BB GPC1 GPC6 GPN1 GPR158 GPR176 GPR3 GPR37L1 GPR42 GPR75-ASB3 GPRC5A GPT GPX7 GPX8 GRB7 GRPEL1 GSDMA GSS GSTO2 GSTT2 GTF2A2 GTF2H2 GTF2H3 GTPBP4 GUCY1B1 GUF1 H1-10 H2AX H3-7 HAND2 HARS1 HAS2 HAUS2 HBA2 HBEGF HBS1L HES1 HES4 HEXIM1 HEYL HGF HHEX HIF1A HIKESHI HINT2 HLA-DOB HMGB2 HMGCR HNRNPD HNRNPU HOMER1 HOOK1 HOXA10 HOXA2 HOXD11 HOXD13 HP1BP3 HPDL HRCT1 HS6ST1 HSD3B2 HSPA4L HSPB6 HSPH1 HTATIP2 HTRA2 HYLS1 HYOU1 HYPK ID4 IDUA IFT20 IFT57 IGDCC4 IGF2BP1 IGFBP1 IGFBP2 IGFBP3 IK IL13RA2 IL15RA IL17RE IL1RAP IL27RA ILF2 ING1 INIP INO80 IPO5 IQSEC1 IREB2 IRF5 ISLR ITGA10 ITGA4 ITGA7 ITGB1BP2 ITIH5 ITIH6 ITPKA ITSN2 IVD JMJD1C JMY JPH1 JTB JUND KALRN KANSL2 KAT2A KAZALD1 KBTBD7 KCMF1 KCNF1 KCNG1 KCNJ6 KCNK3 KCNK5 KCNMA1 KCNN3 KCNQ3 KCNQ5 KCTD11 KDELR3 KDM2A KDM2B KHDC4 KHDRBS3 KIAA0753 KIAA1755 KIF1B KIF21A KIF21B KITLG KLC4 KLF2 KLF4 KLF5 KLHL23 KLHL41 KLHL8 KMT2D KPNA1 KPNB1 KRABD3 KRR1 KRT10 KRT18 KRT8 KRT80 L3HYPDH LAMC1 LAPTM4B LARP4 LARP7 LATS2 LCA5L LCAT LCOR LDLR LETMD1 LGMN LHX2 LIMA1 LIMS1 LIMS3 LIPH LMTK1 LNX1 LONRF2 LOXL3 LRIF1 LRP1B LRP6 LRRC1 LRRC34 LRRC59 LRRC75A LRRC8A LRRC8B LSMEM1 LTBP1 LTBP3 LTV1 LY6K LYAR LYSMD2 MACROH2A2 MAFG MAGEA1 MAGEA12 MAGEA2 MAGEA2B MAGEA3 MAGEF1 MALL MAP2K3 MAP3K4 MAP3K5 MAP9 MAPDA MAPK15 MAPK6 MAPKBP1 MAPRE1 MARVELD2 MBD6 MBOAT7 MCAM MCCC2 MCL1 MCM2 MCM3AP MDM4 ME1 MED1 MED18 MED28 MED8 MEF2C MEOX2 MERTK MESP1 MEST METAP2 METTL16 MFN1 MGA MIA2 MICALL2 MIGA1 MIMS1 MINDY2 MINDY4 MINK1 MLF1 MLH3 MLKL MLLT11 MMP14 MMP16 MNS1 MNT MOB1A MOGS MORN2 MORN3 MPC2 MPDU1 MPHOSPH10 MPRIP MRC2 MRM3 MRPL11 MRPL19 MRPL36 MRPL46 MRPL47 MRPS11 MRPS2 MRPS27 MRPS35 MRTO4 MSH6 MSL1 MSRB3 MSX1 MTERF2 MTF2 MTG2 MTHFD2 MTHFS MTHFSD MTMR9 MVD MXRA8 MYADM MYBBP1A MYC MYEOV MYG1 MYH10 MYNN MZT2A MZT2B NAA40 NAB2 NABP1 NAT14 NCAPD3 NCEH1 NCOR1 NDEL1 NDRG1 NDUFAF1 NDUFAF2 NDUFAF5 NDUFB6 NELFA NET1 NETO2 NEURL1 NEXN NFATC2 NFIB NFIC NFIL3 NFKB2 NFKBIA NFRKB NFYA NGDN NHERF2 NIP7 NKAPD1 NKPD1 NKX2-5 NLE1 NMD3 NME4 NMT2 NOAZFP NOC4L NOL6 NOP10 NOP14 NOP2 NOP56 NOS3 NOVA1 NPB NPEPL1 NPHP3 NPR3 NPW NR0B1 NR2F6 NR4A1 NR4A2 NR4A3 NRBF2 NRBP1 NRDE2 NSD2 NSUN5 NTAQ1 NUBPL NUCB2 NUDCD1 NUDT13 NUDT15 NUDT4 NUFIP2 NUP188 NUP210 NUP62 NUP88 NUP98 NXN NXT1 OAF OAZ2 OBSCN ODC1 ORAI1 OSBP OSBPL6 OTUB2 OTUD4 OTUD7B OTX1 OXNAD1 OXSM P2RX5 P3H2 P4HA1 P4HA2 P4HA3 PABPC1L PAFAH1B1 PALD1 PALLD PALM2AKAP2 PAM PAPOLG PAQR3 PARM1 PARP12 PARP2 PARP6 PARP8 PAX6 PAXX PBK PBX3 PCCB PCDHA1 PCDHA10 PCDHA5 PCDHA6 PCDHA9 PCDHB12 PCDHB3 PCDHB4 PCDHGA1 PCDHGA11 PCDHGA12 PCDHGA7 PCDHGB1 PCGF1 PCNX3 PCOLCE2 PDCD11 PDE4C PDE6B PDGFA PDIA2 PDIA4 PDIA5 PDK1 PDK4 PDLIM3 PDLIM4 PDZD4 PDZD8 PELI1 PELO PELP1 PER1 PFAS PFDN1 PFDN2 PGBD4 PGP PHACTR2 PHF20L1 PHF5A PHGDH PHLDA2 PI4KB PIERCE2 PIEZO1 PIGL PIGO PIH1D1 PIP5K1A PLAAT1 PLAAT3 PLAC9 PLAGL1 PLBD1 PLD6 PLEC PLEKHA8 PLEKHG4 PLEKHG4B PLOD2 PLTP PMEPA1 PMM2 PMP2 PNN PNO1 PNP PNPLA3 PNPT1 POFUT2 POGLUT2 POLD1 POLE4 POLR1C POLR2A POLR2B POLR2D POLR2H POLR2M POMC POP7 PPARG PPIG PPIL1 PPM1G PPP1R10 PPP1R15B PPP2R2A PPRC1 PQBP1 PRADC1 PRAF2 PRCC PREPL PRIM1 PRMT2IP PROCR PRPF19 PRPF38B PRPF39 PRPF40B PRR7 PRR9 PRRT3 PRSS21 PSD4 PSMB6 PSMD1 PSMD14 PSMD9 PSME4 PSPN PSTK PTBP3 PTGER1 PTGIS PTMS PTP4A3 PTPN7 PTPRE PTRH2 PTRHD1 PUM3 PWP1 PXYLP1 QRFPR RAB1A RAB2B RAB33A RAB34 RAB40C RAB5IF RAB8B RABEP1 RABGGTA RAD1 RAD52 RAD54L RAE1 RALGAPA2 RANBP6 RANGRF RAP1GAP2 RAPGEF6 RARA RARS1 RASAL2 RASGEF1A RASIP1 RASL11B RBM17 RBM27 RBM38 RBM47 RBMS1 RBMS2 RBP4 RBPJ RCBTB1 RCL1 RCN2 RCN3 RDH10 RECQL REM1 REPIN1 RETREG1 REV1 RFWD3 RFX7 RGCC RGMB RGPD5 RGPD6 RGPD8 RHBDL2 RHEB RHEBL1 RHNO1 RHOB RHOF RHOQ RING1 RINL RIOK1 RIOK2 RIPOR3 RIPPLY3 RLBP1 RMDN3 RNASEH1 RND3 RNF10 RNF111 RNF128 RNF139 RNF149 RNF167 RNF217 RNMT ROBO1 ROR1 ROR2 RPAP1 RPAP3 RPGR RPIA RPL22L1 RPRD1B RPS17 RPUSD2 RRP1 RRP12 RTKN RTN4 S100A16 S100A2 S100A3 S100A4 SACK1D SACK1G SACS SAMD12 SAMD8 SBNO2 SCFD1 SCHIP1 SCN2B SCN7A SCN9A SCO1 SCRN1 SDE2 SDF4 SDHAF1 SEC14L1 SEC24A SEC24D SEH1L SEL1L3 SELENOM SEMA3A SERBP1 SERF1A SERPINA3 SERPINF1 SERPINH1 SERTAD1 SF3B6 SFPQ SFSWAP SGCE SH3BGRL3 SH3PXD2A SHC4 SHLD2 SHMT2 SHTN1 SIAH1 SIK1 SIK3 SINHCAF SIPA1L2 SIX1 SIX3 SIX4 SLC16A1 SLC16A14 SLC16A3 SLC17A9 SLC22A4 SLC23A2 SLC25A11 SLC25A19 SLC25A22 SLC25A25 SLC25A33 SLC25A44 SLC2A13 SLC2A3 SLC35F1 SLC35F2 SLC35F5 SLC38A1 SLC39A14 SLC3A1 SLC41A1 SLC47A1 SLC4A2 SLC4A8 SLC5A3 SLC5A6 SLC6A6 SLC7A2 SLC7A6 SLCO4C1 SLTM SMCHD1 SMCR8 SMG5 SMIM18 SMN1 SMNDC1 SMOC1 SMOX SMPD4 SMYD5 SNCG SNRNP27 SNRNP40 SNRNP48 SNRPA1 SNRPF SNRPG SNRPN SNURF SOCS2 SOCS5 SORBS3 SOX6 SP1 SPAG4 SPAG7 SPAST SPATA13 SPATA22 SPC24 SPECC1 SPEF1 SPESP1 SPHK1 SPOCK1 SPOP SPPL3 SPRED2 SPRY2 SPX SQLE SRA1 SREBF2 SRP19 SRP72 SRPRB SRRT SRSF9 SRXN1 ST8SIA5 STARD13 STARD4 STK17A STK24 STK40 STOML2 SUB1 SUCLG1 SULT1A1 SUN3 SUPV3L1 SYCP2L SYNE1 SYS1 TACR1 TAF13 TAF1B TAF1C TAF5 TAF7 TARBP2 TBC1D31 TBC1D8 TBX3 TC2N TEAD4 TENM1 TENM3 TENT4A TET3 TFAM TFCP2 TFPI2 TFRC TGFB2 TGM2 THAP4 THBS1 THBS4 THOP1 TIAL1 TIGD1 TIGD7 TIMCC TIMM23 TIMP4 TJP1 TK1 TLE1 TLE3 TLE4 TM6SF1 TMCC3 TMED1 TMED5 TMED7 TMEM11 TMEM120B TMEM123 TMEM126A TMEM138 TMEM18 TMEM185B TMEM214 TMEM216 TMEM256 TMEM259 TMEM47 TMEM71 TMEM81 TMEM88 TMSB4X TMT1B TMTC2 TMUB1 TNC TNFAIP1 TNFAIP6 TNFRSF10B TNFRSF10D TNFRSF12A TNFRSF19 TNFRSF1B TNFRSF4 TNKS TNP1 TOB2 TOGARAM1 TOMM5 TOMM70 TOP1MT TOPBP1 TOPORS TOR1A TOR1AIP1 TOR3A TP53BP1 TP53BP2 TP53I3 TPD52L2 TPM2 TPPP3 TRAF7 TRAPPC4 TREX1 TRIB1 TRIM14 TRIM31 TRIM37 TRIM41 TRIM58 TRIM59 TRIML2 TRIO TRIP13 TRIT1 TRMT44 TRMT61B TRPV4 TSC22D1 TSC22D2 TSFM TSLIG3A TSLIG3B TSPAN11 TSPAN5 TSPYL5 TSR1 TSSC4 TTC27 TTC32 TTC7A TTPAL TUBB4B TUSC3 TVP23B TVP23C TVP23C-CDRT4 TXNDC11 TXNDC17 TXNL4A TYRO3 TYW2 UBAP1 UBAP2 UBB UBE2E1 UBE2E2 UBE2G1 UBE2K UBE2N UBE3A UBIAD1 UBR1 UBTD1 UCHL3 UCK2 UGDH UGGT1 UGGT2 UGT8 UMPS UNC119B UNC45A UNC5B UNK UPF3A UPP1 URB2 USP1 USP12 USP3 UTP11 UTP15 VAMP5 VAT1L VCAN VCL VCPKMT VEZT VGLL4 VPS37B VSIR VWA1 VWA3A WASHC2A WDPCP WDR4 WDR43 WDR45B WDR47 WDR55 WDR75 WDR86 WDR89 WIPF3 WNT16 WRAP53 WRAP73 WRN WSB2 XKR8 XPNPEP1 XTBD1 YARS1 YARS2 YBX3 YWHAG YY1 ZBED6 ZBTB21 ZBTB40 ZC2HC1C ZC3H12A ZC3H15 ZC3HAV1L ZCCHC3 ZCCHC7 ZCCHC8 ZDBF2 ZDHHC11 ZEB1 ZFAT ZFHX4 ZFP36L2 ZFP64 ZFP69 ZHX1 ZMPSTE24 ZNF219 ZNF232 ZNF239 ZNF26 ZNF274 ZNF280A ZNF282 ZNF296 ZNF304 ZNF335 ZNF487 ZNF500 ZNF518B ZNF532 ZNF593 ZNF605 ZNF668 ZNF695 ZNF697 ZNF714 ZNF746 ZNF768 ZNF786 ZNF787 ZNF800 ZNF805 ZNF839 ZNFX1 ZNRD2 ZNRF3 ZSCAN5A ZW10 ZYG11A ZYX
